Paper: PMC13757533
Source: Rummagene, which extracts columns of genes from supplementary tables. Genes are given as human symbols even where the study used another organism, and not in the table's order.

Column: KCBT_A_2757335_SM7140.docx-1-Log2_values_CNV-analysis
Genes (15): CCND2 CDK4 CDK6 CDKN2C CHD5 EGFR KIT MDM2 MET NF1 PDGFRA PIK3CA PTEN RB1 TP53
